Source: Rummagene, which extracts columns of genes from supplementary tables. Genes are given as human symbols even where the study used another organism, and not in the table's order.

Genes (1098): CFB, MFAP5, LLGL2, RASSF2, CERS2, TEX14, NPIPB6, TMT1A, P2RX7, ZNF704, ZNF501, TRIM59, DMRT2, NFATC4, CYTL1, TMC7, CES1, RNF135, TJP2, FBXL7, MLKL, PLA2G4B, ZNF254, KLHL5, CARD8, PPP2R1B, HSPA6, KAT6A, HSD11B1, DUSP1, ABCA2, ZNF618, MKNK2, ZBTB37, SETD9, ANP32B, NEDD1, LATS2, SGPL1, ANKRD18A, ITGA10, TFAP2C, GPX8, EGFR, SYNE2, TRPV1, ZNF660, ADGRL4, CCDC122, ITGB1, CSF1, HSPA2, PNPT1, CMTM3, TGFB1I1, SLC6A20, PKP4, MYCT1, IQGAP2, KCNMB1, VNN2, CBFB, ZNF738, FCHSD1, MYO18A, FBXW4, CLN3, MCM8, ENPP1, PAN2, DRC8, SMTN, MYOT, COL14A1, TMEM71, CBS, SPATA13, TMC8, CYTIP, ANLN, SLC19A3, NDNF, SLC5A3, SYTL4, LEPR, PDGFRB, OMA1, MTTP, MT2A, ITGBL1, SALL1, RAD52, SH2D6, CBX2, SLC26A2, RIPOR3, ZFP36L1, CCNA2, GJC1, HEYL, FAM111A, OR7A5, APCDD1, NCBP3, PKHD1L1, SLC25A53, VNN1, SLC28A2, MMRN2, KIF5B, ITGA5, PPP1R3F, DUOX2, AOC3, TGFB1, ELN, GRAMD2B, CHRNA5, ZDHHC20, EPHX1, NOTCH4, CCDC121, TRMT10A, PHLPP1, KANK1, TNS1, RNF152, CTRL, ZNF90, LIFR, CECR2, JAML, SIX5, TSPAN10, MYO1D, DOCK5, COL27A1, TLR5, UAP1L1, EVI2B, MUSTN1, LTBP1, MINDY1, GAS1, REST, GOLGA8Q, H2AC6, SYCP3, TTYH2, BAZ2B, KDM6A, DYNC1LI2, PIK3R5, GAREM2, RBPMS, OCLN, CCDC160, COL5A3, STARD9, RTTN, TTR, MAFK, CRYAB, DDX3Y, POU3F2, MSX1, NKX6-2, LSMEM2, ABCA8, ARL6IP6, IL17RB, OAF, MT1G, SLC12A7, DNASE1, HIGD1B, TP53INP2, S100A12, BCAM, MT1X, MGP, PLCL1, TRPM6, PDE8A, CLEC4E, FRYL, ARHGAP29, DMBT1, FAM229A, MYO9B, OGN, SOX10, FGD5, THBS1, RTKN, TCF7L1, ARAP1, SLC26A9, PARP4, TMEM39A, NKD1, C1QTNF5, CD177, MYH3, RNF182, FLT4, SLC43A3, TAGLN, SCUBE3, NPIPB9, GSTM5, SH3TC2, NFATC3, COL3A1, CLDN10, UHRF1, CCNI2, MAMDC4, KMT5C, NPIPA5, CEP152, RFTN2, PRICKLE4, GTPBP6, CNKSR1, ANKRD44, FZD10, SASH1, NWD1, ATP11C, MGAM, CPQ, AZGP1, VWA3B, PTPN21, REEP3, SALL3, CASP10, FMNL2, FEM1A, FGF1, ZBTB7B, PGM5, MOV10, NKX2-2, CDKN2B, NAPSA, PSPH, MYH11, BCAR3, GSDMB, DNA2, EBF4, SOX21, MARVELD3, PLXNB3, PABPC4L, ANPEP, GIPR, NOTCH2, NID2, TNFAIP3, KCNJ2, INMT, VSX1, MT1F, CD84, CCDC152, COL9A1, TNFRSF10D, HMCN1, ABCB1, CYSLTR2, ADAMTSL5, FOXO1, TAF4, FANCB, TCAP, POLG2, MTUS1, C5AR1, CRYGS, CLCA4, XAGE1B, CXCL1, ADAM33, CDA, JADE3, ZBTB47, LRP4, TRABD2B, FAM114A1, LPAR3, MID1IP1, CLHC1, KANK2, PLEKHA7, ITPRIP, LRIG3, TM4SF18, PLPP2, FOXO4, TBX3, TRAF3IP3, ACADL, MAP4K4, ZNF300, AFAP1L1, NEK5, PLAAT3, GLTP, ARHGEF1, GPR17, PRRG4, NLGN4Y, RASSF9, EDA2R, IL15, ANGPTL1, LRATD2, LRRC32, RANBP3L, RBM17, FTCD, TESK2, FIRRM, ATOH8, FAM107B, OLAH, KIF13A, SHISA3, ITGAX, ASB4, FRMD4B, HIP1, AKAP19, DIAPH3, TGFB3, FAM222A, RAI14, ZBED6, IL3RA, WNK4, MT1M, CA2, ZNF652, ZNF460, RERGL, H4C15, CPAMD8, DLL1, BIRC3, CCDC81, NR2F2, C1QTNF6, HIPK2, LDLRAP1, ITGB5, MTMR10, IQCK, DHFR, TNFAIP6, ATAD2B, INAVA, SMO, RNASE4, C2orf92, TBX18, TP53INP1, VRK2, CYYR1, ZNF480, LILRA4, PAX6, SLC16A12, FAM89A, FOXD1, CREB5, EVI2A, ZFHX3, LSMEM1, EHMT1, BCL2L11, ADAMTS1, PYROXD2, CASS4, SLC37A2, MYL9, AHNAK, CRISPLD2, HHLA1, A2ML1, FZD7, ZNF81, AJUBA, BAZ1A, PIDD1, FBLIM1, ZNF599, QKI, SLC38A2, CARD6, ARHGAP31, WNK1, ITGA1, SPARC, FERMT1, CRYBG3, WDR5B, TMC6, ANKHD1-EIF4EBP3, BCAS1, MS4A14, IFIH1, RBM7, UCP3, CCDC15, DOCK6, PROK2, SRPK3, NPC1, QRICH2, KCNE4, TBXA2R, TSPAN18, ITGA2, TIMP3, PRKCH, ACP7, PPP2R3B, METTL9, CYP4F12, CEP135, PHF21B, PON2, KIF1C, TSPAN6, TJP1, PPARA, RFX2, AKAP17A, PLA1A, TIMELESS, CREB3L2, IKZF2, SLC52A3, PGF, FOXJ1, ERBIN, NFE2L3, SOCS6, ABHD15, CAPN3, BNC2, SIPA1, MEIS1, NCKAP5, NPIPA3, TCP11L2, COL4A4, NFATC2, H3C15, ASPA, RELA, ITIH5, TLN1, HES6, ATF1, ZBTB12, HVCN1, KCNJ16, UACA, POGK, SIRT7, MUTYH, CYB5R2, NBPF14, CCL5, BRCA1, ATP11A, ABI3BP, NBPF9, GLI2, PTPN22, ABCC2, ICE2, ERMN, BOK, PCSK6, TRAF1, FPR3, DENND2A, CDH20, PRELP, SMC6, CHRAC1, KCNJ15, SH3BP4, ISYNA1, AKR1C3, MAML2, TSPAN11, CEP192, VGLL3, TNS3, PLEKHB1, FCGR2C, TRIP10, CLEC7A, OTULIN, TRPS1, PLEKHH1, PDE6A, PCDHB1, PDE3A, ID4, LILRB5, KLF2, SLFN11, ADGRD1, NBPF10, AMER2, ZCCHC24, DIP2B, COL8A1, GJA4, CAVIN1, TPRN, TGIF1, SIRAL2, IKBKB, CGN, SPN, KHNYN, CDK19, SLC6A12, ZNF112, VANGL2, LPIN3, PDGFRA, ANXA9, GPRC5B, NHSL1, RBMS2, ZNF69, ARHGAP42, TEP1, CPNE2, TFCP2L1, FCRLA, LBR, TMEM131L, TRIM56, MPST, OTUD7B, SOX13, RREB1, PLD1, MEX3A, SMAD9, ABCA6, C2orf68, TBX2, NPIPB3, CD36, ZNF462, CFAP53, GNG12, RGS1, OFD1, FGL1, COL1A1, TRIM5, HMSD, ZNF577, ITGA11, PHF19, CHD7, ERVH48-1, CALD1, RASGRP3, GAB2, ANKRD40, CLMN, FANCC, CFLAR, TXNIP, S100A4, MYBL1, P3H2, STK38, SPACDR, PAIP2B, SOX4, SLC25A48, RGL3, MRGPRF, ABCA1, BAMBI, CDK2AP1, PELI2, SGK1, ZNF234, CNKSR3, PRKX, SIGLEC1, UPB1, SNAP23, GMNC, BNIPL, ZIC4, IQGAP1, TMEM98, NOTCH1, WHRN, GPR82, GAB1, TPM2, TJAP1, THAP9, MYOCD, CDK5RAP2, PLEKHG1, ABCA9, SRRM5, ZHX2, PARP12, LGR5, MERTK, ACTA2, DIPK2B, DPEP2, SFT2D2, SNAI2, TENT5A, HSPG2, PDPR, CLDND1, TGIF2, HSD17B1, TNS2, ARHGAP11A, MCM7, FCHSD2, ARRDC4, RHOJ, CSRP1, IL2RG, ADRA2B, ERBB3, ADIPOR2, SYDE1, PPP1R3B, DBNDD2, ITGB8, HAUS5, ARHGEF40, EPS8, FRZB, CXCL2, NFATC1, CASP4, PLOD3, IRAK3, SLC22A3, ST18, GSN, MOBP, KIF25, AOX1, TBC1D3, FAM20A, DAAM2, CR1, OLIG1, DDX60L, PARD3, IGF2, SYNJ2, PTGDR2, CDH26, TRPV3, ZEB2, TDRD10, FN1, CCDC159, CNTF, PRDM6, ZNF24, DNHD1, ANKRD23, BMP1, KLHL6, ZBTB3, MAVS, ABTB2, CCDC17, ENPP2, DPYD, HEG1, HEATR5A, BCHE, TFEB, STON1, DOT1L, GDNF, CDH1, ZNF326, ZSWIM6, CDK6, LSS, C21orf91, OLFML2A, CDK18, COL4A5, SLC4A11, EYA2, KDM5D, ZNF217, LRP2, FOXL2NB, TSPAN19, VCAN, CCDC102A, SPTLC3, NDRG1, RESF1, DOCK1, ZIC2, PI16, CSPG4, VASH1, ACRBP, CDC14A, HIF3A, MYO1E, RGS5, FHL5, APLF, LAMA2, CLEC18A, CCDC40, CENPB, AQP6, GJA1, SP1, TMPRSS5, PHACTR4, CYBRD1, HOXD1, GAL3ST4, TANC1, MTSS2, GEM, PLAC8, NFKBIA, GPR37, ANKZF1, TMEM38B, ANO2, ZIC3, DDO, HEPN1, ACSL1, FKBP5, TMCC3, MAP3K1, RNF213, FOXC1, TBX6, IL18, MAN2A1, GDF11, LPAR1, PXK, PTPN13, IVNS1ABP, MKRN3, ZBTB20, PIEZO2, MARVELD2, LCN10, EVA1B, ZCCHC8, SELENOP, CYP39A1, GIPC3, SHROOM1, PDK4, COL16A1, PODN, CNTRL, CROCC, PAQR8, ATP10D, NASP, PGR, PTP4A2, LILRB3, MEGF10, ATAD3C, RUNX3, FOXN2, MRC1, CLEC5A, POPDC1, ZNF621, SNX31, CXCR2, CLDN15, IP6K3, RRAD, LYG1, HSPA1A, EFHD1, H2BC5, SHC4, GLI1, TEAD1, KIAA1958, MT1H, SLC4A2, CARD14, NEK7, RBM48, CSF3R, KLKB1, C18orf54, PTPRB, MSI1, KMT2C, ARRDC2, KLF15, COL1A2, TMEM63A, SVIL, EMSY, RPS4Y1, SGK3, ARHGAP17, MSANTD2, MECOM, FCGR2B, PXN, NOTCH3, PLEKHF2, ZDHHC11B, CD22, SPDYE8, CDH19, TOGARAM2, SUN2, GCNA, REP15, DSP, TSPAN8, TCF12, RGCC, MMP2, ERVW-1, CEACAM1, OLFML1, USP54, PLIN5, MYO15B, HHIP, ANTXR2, C10orf105, COL6A2, PCDH18, LAMA3, MDM4, KRT15, DOCK10, IRAK2, CDKN2C, CALML4, ITPRID2, TBX15, TRIM38, PDE1C, MPP4, GRTP1, STARD8, BTBD7, TRAF4, CYP2J2, H2BC21, RIN2, IL20RA, ZFHX4, MT1E, TINAGL1, SLC26A7, GNRH1, LACC1, MOB3B, SHROOM4, HNRNPU, VEZF1, EGFL8, WWTR1, TLDC2, LAYN, CDK11A, RAPGEF3, BNIP2, LRRC1, PDE5A, SLPI, KIAA1755, FGR, TMEM26, RASAL3, LRRC63, CASQ2, STON2, TMEM273, GREM1, IGFBP3, SMOC1, TRMT13, CXCR4, BEND7, QDPR, SLC26A6, GABPB2, S1PR3, NGFR, IGSF11, MSH4, USP9Y, PYGM, TRIL, HDAC1, MMRN1, COL9A2, TOB2, GJB2, MYRF, YAP1, CLK1, IGFBP5, MBP, SELPLG, VPS54, SAP25, BCL6B, PLEKHG2, CATSPERH, DTHD1, CCP110, NADSYN1, SMARCC1, FLI1, ADAM8, EN2, MITF, IL10RA, ACTL6A, AKR1C1, PSMC3IP, ADGRE2, MAP4K5, PLXNB1, CTNNA3, DCN, GIMAP6, LILRA6, HIC1, PLN, TOP3B, SHISA2, GIMAP8, MTURN, TIE1, EXPH5, SHTN1, TCF3, ZDHHC11, NFE2L2, UGT8, RXRG, SFRP2, ABCG2, ATM, ERG, ARHGEF37, ECM2, GMNN, WWC3, SLC23A3, WFIKKN2, CLEC1A, SAMD11, NDE1, ID3, HEY2, WSCD1, DES, CAPS, ARHGAP11B, GIMAP5, SP100, PREX1, ZMYND10, PRIMA1, FCGR3B, SRGAP1, HMG20B, MFSD2A, SLC13A4, HERC5, YES1, LPP, DOK1, CEP95, OLIG2, DUOX1, NLRP12, CPED1, KIF6, MAPKAPK2, PRG4, SPACA6, CNTN2, CNN2, H1-2, PIK3C2B, SOX8, JAKMIP3, TSSK3, SLC5A11, ZNF664, CCN4, CFH, P2RY14, PLIN4, KNOP1, CRTAP, SLCO1A2, MEF2B, MYOM1, HIP1R, MICALL1, TRIM41, NID1, SLC30A1, CYP20A1, LAMP2, LYPD1, DNAH11, SLC45A3, TBC1D2, PEAR1, TFPI, KIF13B, CLDN9, UNC5B, CRB2, VCAM1, SLC44A1, LEAP2, CSF2RA, SRPX, MSRB3, CARHSP1, TAL1, SLC6A13, MS4A7, EBF1, SLC16A9, LONRF3, LEF1, UQCRHL, PROM2, PARD3B, IL7R, MOB3C, GABRE, CASC3, FCN1, PPFIBP2, HPGD, MYO10, FAT4, SYNE3, ZIC5, FMO5, PAPSS2, ROCK1, ADAMTSL3, ADH1B, ELF1, ATF3, CPM, SFRP1, TMEM165
Column: DataSheet2.xls-Table_S8-Unnamed_7
Caption: 29 genes to be up- and 25 to be down-regulated in our study (Table **S10**)  Click here for additional data file

Genes (1219): NUDT10, NRN1, DCLK1, SH3RF2, ACOT7, GPR12, TTC39C, CAMK2A, EHD3, METTL21C, EEIG2, SLIT1, STMN2, NCDN, SNRPN, MAEL, HPCAL4, LGMN, B4GALT6, C1orf216, ARHGAP20, PTK2B, LMO4, PPM1J, COL19A1, EID2, GLRA2, VAMP1, CADM3, PIP5K1B, ACP2, VSNL1, PNMA5, PCDH20, DLK2, KCNH5, ADTRP, N4BP3, ASAH2, SUSD4, DLEU7, TSPYL4, BDNF, HBB, GUCY1A2, SPON2, RIMKLA, ERC2, PCYOX1L, PNMA8A, STYK1, CFAP184, NRSN2, NUP93, HBA1, NSG2, AKAP5, TBC1D9, MEF2C, ITFG1, CNGB3, PRKCG, CDK14, DYNC1I1, LNX1, COL26A1, ARF5, RAB3B, CYP26A1, NPY2R, FAIM2, PTGER3, LYPD5, NDFIP1, LHX6, KLHL14, DNAL4, PPFIA3, CA10, CUX2, CLIP3, LZTS1, RTBDN, COPS7A, BAIAP3, PLCXD3, CTXN3, SPHKAP, OTOF, PRRG3, FNDC10, RBFOX2, SCN2A, PRICKLE1, ACHE, SPTSSB, ADAM23, NWD2, NPPA, KCNF1, EGR3, BCAS4, NEK2, CIT, IGSF3, CMSS1, RIMBP2, KCNA1, CNTNAP5, TPX2, CLGN, SYT10, NUAK1, TAFA2, SYN3, AMY2A, MPPED1, PCDH8, GNG4, ARL4D, GOT1, FARSA, DMRTC1B, LONRF2, TRANK1, VIP, TRIM37, TMEM38A, FBXO40, PCDH7, FLRT3, BEX2, CDK5, FXYD6, ASMTL, ZMAT4, RFTN1, GPR3, ATP6V1H, GRM7, ZNF385D, TCERG1L, ADRA1D, ATP2B1, NRG3, TMEM121B, SCN7A, MCTP1, IGF1, KCNK1, IL36R, GREM2, ZDHHC23, CHCHD6, GLP2R, PHYHIP, ATP1B1, NRIP3, NT5DC3, COL25A1, TPRG1L, SNAP91, NEXMIF, ATP6V1A, NAP1L5, SNCB, SCG2, CNTNAP2, VWC2L, KRT5, CPNE4, KSR2, NECAP1, KCNB1, SLC16A14, ADD2, THOC3, NRG1, ATP6V1C1, ATP2B2, PI4KA, SVOP, ASAH2B, BTBD8, PCSK1, PCP4, SNAP25, RND1, CLTRN, TRNP1, SLC35F3, DOK6, GOLGA8B, FAM162A, PRSS16, MACROD2, LRRC55, MYT1L, CEP170B, WNT9A, GABARAPL1, CDH8, GPI, C1QTNF4, SEZ6, RCAN2, NMNAT2, PENK, KCNB2, LRATD1, JAKMIP1, CD200, SLC7A14, TTC9, FBXL16, TM6SF1, GRIN2A, CALHM1, SNX10, AMPH, PKP3, THY1, ARHGEF9, NNAT, SYN2, ATP6V1D, NECAB1, CGREF1, RTKN2, LRRC53, SYT7, RAP1GAP2, IDH3G, DRD5, TMEM151B, CCNA1, NRSN1, ZWINT, PRKAR2B, NAP1L2, SST, SLC12A5, MDH2, FGF14, SATB2, GNG13, KCNV1, WIPF3, KCNQ2, LHFPL4, NSG1, MDH1, TRPC5, HOMER1, TGFBR3L, NBEA, REEP1, CELF4, CLSTN1, JPT1, AMER3, TMEM266, GALNTL6, KMO, KCNAB2, STX1A, CORO2A, GABRA4, APOL2, MAGED1, DCX, ATP6V0D1, LRRC20, HOOK1, PNMA2, ADCYAP1, SEMA3E, KIF12, OPN4, BHMT, GRIN3A, FFAR4, GAP43, BTBD10, RIMS1, CARMIL2, SGSM1, SGTB, GPR150, PJA2, RPRML, PTPRN2, PNCK, C1QL3, PPME1, CHRNB2, SLC4A3, SLC45A1, SLC39A14, SUSD1, CALN1, MAGEL2, TENM3, PYCR3, GLT1D1, TWF2, CAMSAP3, CDH13, FABP3, SLC7A3, BSN, NPTXR, SLC25A12, STAR, CALY, CLSTN2, KRT222, PIGZ, MLIP, LRRC73, SRD5A1, MAGEE1, ELOVL4, OTUB1, NELL1, NEGR1, EPHA4, SOSTDC1, GABRA3, APBA1, AGBL4, NAT16, RAB37, MAP2, CALM3, GRIA1, CACNB3, CRTC1, RBFOX3, GLS2, FBXO16, SPRY3, SLC16A6, GRM1, PODXL2, DMXL2, ST8SIA5, LRRTM3, CYP26B1, RCOR2, RIMS4, GLRB, GNB5, PPP1R14C, FOXP2, PTPRR, ELMOD1, PPEF1, OXR1, DDX25, CHL1, CERS6, KIAA1549L, ATP1A3, SV2A, ELAPOR1, NLRP1, MANEAL, NPIPA8, FBXO41, PLCL2, SHANK2, ADAMTSL1, CCDC3, DPP6, SAMD14, PPFIA2, KLC2, NELL2, DRP2, SYT16, PFKP, DOC2B, TBC1D30, ATRNL1, ANKRD34C, ELAVL2, CAMKK2, ZWILCH, KCNS2, DMRT3, LRRTM4, LRRTM1, TRH, TOP2A, DLGAP3, RGS7, PRKCB, SLC67A1, CFAP221, CACNA1B, CNKSR2, TUBA4A, CHI3L2, HTR1A, IQGAP3, NOMO2, SLITRK4, ADAMTS3, RAB6B, GOLT1A, RIT2, SLC30A3, RBM3, UCHL1, INPP5F, DCAF6, REPS2, SLN, HAPLN1, HTR1E, BCL11A, NRGN, GRM5, ZCCHC12, FAM131A, TNNT2, BEX5, KIAA0513, NDRG4, VSTM5, GPR61, SLC8A2, CCND2, NPM2, DTL, CLEC2L, PNMA3, TCEAL2, KCNQ3, STEAP2, NIPSNAP3B, ADCY1, TTC39A, G3BP2, CHRM4, ABCG4, CHN1, KIF3C, GALNT17, PRKCE, SCN2B, FGF12, PTPN5, CHIT1, CHD5, IGLON5, DIRAS1, TASP1, AP1S1, PRKN, DLGAP1, C3orf80, LANCL3, DNAJC30, PDE1B, TRHDE, BEX1, ATP5F1B, PRC1, TCEAL6, C11orf87, VAT1L, KATNB1, RUSC1, TUNAR, FAM241B, PDP1, PAX7, ALOXE3, ATP8A2, BMERB1, GALNT14, HMMR, MARK1, SCN1A, GLRA3, SEZ6L2, GPRASP2, ZNF385B, DRGX, SIRPB1, SYNGR1, STS, JPH1, RHOBTB2, LBH, R3HDM1, KCNH1, ROS1, SYT3, SCG5, TSPYL1, LY6H, PHACTR1, CDKN3, ANKRD24, ERICH3, NETO1, TMEM59L, DGAT2, LIMK1, SDR16C5, PCSK2, AHNAK2, MPO, FAM78B, KCNAB1, WDR54, BRINP2, RAB3A, RTN4R, ASB2, FAM174B, SOWAHB, VAMP2, CA12, PAK1, HMGCLL1, CMPK2, NGEF, TUBA1B, GALNT9, NDST3, KCNJ3, RNF187, ABCC12, ERFE, SLC27A2, NALF1, BAAT, FOSB, GABBR2, TAFA1, KCNH6, JPH4, PCNX2, EMX1, HTR3B, CDH12, CDH18, MAP1B, NOS1AP, SLC17A7, KCTD16, P2RX5, SPTBN2, PRLHR, CLSTN3, GAL3ST3, UBE2QL1, ATL1, SLC39A10, FSTL4, CAMK1G, RTP1, SCN3B, GPR22, TRABD2A, LRFN5, EFHD2, PFN2, PPP3CB, PCSK1N, MEPE, PNMA8B, SV2B, CNGB1, ACTL6B, OPCML, GAD2, SHF, F8A1, PAK6, BSPRY, ARPP21, CDH22, SORCS1, NOL4, CNIH3, SH3GL2, TESC, CCDC85A, FBLN7, ANO3, KCNJ4, LDB2, SUCNR1, NUDT18, UBXN10, TMEM35A, ENTPD6, ALDOA, SLC22A17, DDX24, CAMKV, SCAMP5, SYN1, IQSEC3, HENMT1, SYNJ1, CYP4X1, HTR7, RAB27B, KALRN, ROBO2, CISD1, YWHAZ, MDGA2, KIFAP3, OSBPL10, GFRA2, HTR2C, UBASH3B, AP3B2, STOML1, OCA2, GABRA5, GPRASP1, CACNB1, EEF1A2, CACNG3, ABCC8, MICAL2, TUBB, SLC6A7, TRIP13, SLC2A13, PCDHGA6, OGDHL, GDA, MCF2, CHI3L1, LARGE1, UBE2T, HS6ST2, SLC17A8, SNCA, SULT4A1, RGS4, ZNF804A, HCN1, MORN4, TDO2, PPM1E, PPP2R1A, RPGRIP1L, SYTL5, PACSIN1, KIF17, TAF4B, FKBP1B, STUM, NXPH2, LRTM2, MLLT11, NME1, DDN, OLFM3, KCNK3, CARTPT, HTR2A, CPLX2, MYADML2, GABRG3, GRIN1, CDCA5, F12, YWHAG, TBR1, FBXL2, PGAM1, SERPINI1, MMP24, LRFN2, DTNB, CNTNAP1, NPTN, PRSS3, CPNE9, SRRM4, CBLN2, TUBB3, FARSB, AK5, INA, PCP4L1, CPNE5, CYP46A1, EPHX4, TRPV2, ANO5, GABRG2, PCDHAC1, CASQ1, HSPB3, POU6F2, PPP3CA, RGS7BP, IL12RB2, KCNIP1, HPCA, PRRT3, PTH2R, PARM1, GABRB3, NSF, CENPF, CD163L1, JPH3, MAPK10, FAR2, CACNA2D1, EXTL1, HS3ST2, TYRP1, PTPRN, IFITM10, UNC5A, PNOC, RPE65, ENC1, ANXA6, WSCD2, XKR4, CDK5R1, RXFP1, PRPH2, LIN7B, PLPPR5, ABRACL, AGAP2, NAP1L3, STK32C, MAD2L1, KCNC2, MAOB, PRKAR1B, PCDHGC4, DLG4, TRAP1, LINGO2, SYNPO, LMO7, SLC25A22, TSTD1, GCNT4, SHISAL1, CRACDL, VGF, SPRN, MAPK9, EFNB3, NME5, KCNIP4, RTN4RL1, GPR176, TAC1, EPOP, CITED2, HRH2, SMIM24, SLIT3, CADPS2, NEURL1, STAC2, OSCP1, APBA2, THEMIS, CAMK2D, TMEM63C, GLS, PAK3, CCDC184, KCND2, RASD1, CORT, PPP1R2, KLC1, PCMT1, RAP1GAP, RSPO2, FAM81A, RAB15, HLF, CCSER1, UNC5D, YWHAH, CSRNP3, PLCH1, GRIK2, PABPC1L2A, SYT1, CACNB4, TPBGL, LGI2, NCS1, SNTG1, STX1B, PABPC1L2B, CAMK4, SMAP2, SERPINF1, NKIRAS1, ANKRD34A, PELI3, WNT10B, GRIN2B, HNF4A, SLC4A10, RASGRP1, GABRA1, ENTPD3, ARX, ZNF25, NPY, NCEH1, TMEM132D, ATP13A2, DOC2A, NEFM, PLK2, SLC8A1, PDK3, LNP1, QPCT, B9D1, TMEM130, PIM2, TSPYL2, LINGO1, KIAA1217, HS6ST3, PIANP, DHRS11, ANKRD30BL, C2CD4C, SLC7A4, CREB3L1, CHRM1, KCNQ5, TSPAN7, ASIC2, NIPSNAP1, GRIA3, ADPRHL1, NLRP2, SIK1, CLVS2, GABRD, CDH9, GPRIN1, GJD2, C1orf115, ENO2, RTN1, BMPER, PCDHGC5, TOX2, EFNA3, SMIM17, CELF3, OPN3, NRXN3, RAB3C, TCEAL5, PNMA6A, WASF1, CHGA, PTPRO, CDH10, NEFL, SYT4, MAPK8IP2, DGKB, GAD1, CLDN16, EIF5A2, C17orf107, UNC13A, PRRT2, RET, NIPAL2, PRMT8, DLG3, LRRC24, ATOH7, NUDT11, RAB9B, NUDT4B, ST6GALNAC5, PKM, DYNLT3, PCDH19, TPI1, KIAA0319, LASP1NB, STAT1, STAT4, NTNG1, GABRA6, CPLX1, DYDC2, GUCA1A, TMEM163, TMEM178B, L1CAM, ENTREP2, TESPA1, SLC39A3, BSCL2, OTOGL, AP2M1, SNCG, NECAB2, GSS, ARHGEF3, NCR3LG1, CACNG8, BRINP1, ATP6V1B2, LIN7A, EPDR1, GRM8, ZBBX, SPRYD3, CYFIP2, MICU3, CACNA2D3, PKNOX2, KLK7, CAP2, FREM3, RHEBL1, RBP4, STMN3, VDAC1, PGAP4, ICA1, DMTN, BEND5, PAM, VIPR1, BZW2, FAM3C, HPCAL1, UNC80, RRM2, PLPPR3, SMIM18, PRRT1, IQSEC2, SLC7A8, TMEM169, PRPS2, ARHGDIG, SYP, GABRB2, BASP1, ATP1A1, RNF175, TAGLN3, AP2S1, LSM11, NREP, CYRIA, CEND1, SYT12, NCKIPSD, CHML, TUBB2A, EID2B, C2orf80, ATP6V1E1, LDHA, SIDT1, GDAP1L1, NKD2, GNG2, TESMIN, PLD3, RHBDD2, SSTR3, SERTM1, PDE1A, CAMK1D, HIPK4, DAW1, RNFT2, FAM135B, HECW1, ATP6V0C, FIBP, DACH2, PPP4R4, CYP2E1, SYT5, ME3, IDS, FAM234B, PRKACA, ITPR1, ARF3, RPH3A, HTR5A, VWC2, GUCY1B1, RALYL, RUNDC3A, TACR1, MEIS3, RASL11B, SYNPR, NDFIP2, FSTL5, ABLIM2, GALR1, NEUROD6, RNF128, USP27X, SPINT2, ANKRD30B, CTXN1, SPEF1, PLCB1, SLC6A17, FGF13, SLC1A6, PSD, DUSP4, PITPNM3, FAXC, DLGAP2, SPOCK2, IL1RAPL2, XK, ATCAY, ZNF215, CREG2, CABP1, MAP3K9, EPHB6, GALNT16, NCALD, PCLO, PTPN3, OLA1, ATP2B3, PYDC1, PCDHAC2, IPCEF1, MATK, CHRM2, PAQR9, PDE4A, STAU2, SH2D5, PPP3R1, CRH, SCN8A, PPP1R17, SYNGR3, PLXNC1, ARHGAP44, EPHA5, DGKI, HPRT1, TRAPPC6B, SMIM43, DNAJC5, ARK2C, CBLN4, HUNK, BFSP1, CACNB2, MRTFB, BCAT1, STXBP1, SYT13, CHGB, DPP4, ESRP1, NLK, MGAT5B, RELL2, KCNH3, HBA2, SLITRK3, INSM2, AP3M2, ADGRA1, ATP6V1G2, SLC35D4, CHRM3, BCO1, RBFOX1, CD83, FBLL1, FRMPD2, MAP7D2, GDAP1, MECR, OXCT1, GPR158, CLVS1, GPR26, DIRAS2, SMYD2, TOMM34, RASGRF1, RGS6, NYAP1, KREMEN2, PREP, THRB, KLK5, FBXW7, MRAP2, TRIM36, SLC60A1, PRAG1, NRXN1, YWHAB, CDK5R2, VSTM2L, FMN1, SHC3, EGR1, TLN2, CADPS, CKMT1A, NMU, TOMM20, SYCE1, B3GNT4, MAS1, FRRS1L, NPHP4, TUBA8, RFK, PTPRT, GATD3, FGF9, SSTR1, SERPINA3, ZNF365, ST8SIA3, STAMBPL1, MCHR1, DNM1, CCK, PNKD, PREPL, CALB1, PGM2L1, SMAP1, RTN3, FRMPD4, SLC30A8, MOAP1, TMEM233, RIMS3, TMEM179, CPNE7, PRPF19, COX10, HTR4, CNTN4, FAM163A, ICAM5, CDH7, HK1, MAP2K1, TSPAN13, CRYM, BMP3, FAM163B, PGK1, NAPB, HLA-DQB1, NTN4, GNG3, MAL2, ELAVL4, PTER, USP11, KCNS1, ARL4C, SORCS3, NXPH1, DPP10, CELF5, EGR4, TMEM268, PLPPR4, ADAM11, SMYD3, MAPRE3, SLC32A1, BABAM2, STXBP5L, MORN3, LYRM9, TENM2, CRMP1, CCKBR, RTN4RL2, TUSC3, ADRA1B
Column: DataSheet2.xls-Table_S8-Unnamed_15
Caption: 29 genes to be up- and 25 to be down-regulated in our study (Table **S10**)  Click here for additional data file

Genes (21): PAX3, ITGBL1, AMD1, FRMD7, SLC44A3, COX16, CBX1, SYCP2, ETAA1, CHMP2B, SMS, IL1RAPL2, CACYBP, DEK, PDZK1, NRK, CCDC18, CHRNA6, CNPY1, MIX23, FGF9
Column: DataSheet2.xls-Table_S10-Unnamed_0
Caption: 29 genes to be up- and 25 to be down-regulated in our study (Table **S10**)  Click here for additional data file

Genes (18): APOC1, PARVB, LRRC55, MYH6, CCDC85B, AVP, CCN4, LCT, FKBP8, AMZ1, HHIPL1, ADAMTS9, PLD4, KBTBD11, MROH7, CENATAC, CPNE7, PDE11A
Column: DataSheet2.xls-Table_S10-Unnamed_3
Caption: 29 genes to be up- and 25 to be down-regulated in our study (Table **S10**)  Click here for additional data file

Paper: PMC5357652
